Gene lists read by software from the paper's tables and supplementary files (Rummagene). Names were converted to human gene symbols, whatever the organism studied; row order is not kept.

Genes (1788): AAK1, ABCA13, ABCA2, ABCA9, ABCB1, ABCB8, ABCC1, ABCC10, ABCC2, ABCC5, ABCC6, ABCD1, ABCF2, ABCG1, ABHD12B, ABRAXAS2, ACACA, ACAN, ACE, ACOT11, ACSBG2, ACSM2A, ACSM4, ACSS3, ACTG1, ACTL6B, ACTL7B, ACTRT2, ACVR1C, ADA2, ADAM18, ADAM19, ADAM2, ADAM33, ADAMTS16, ADAMTS3, ADAMTS5, ADAMTS9, ADAMTSL1, ADAMTSL4, ADARB1, ADCY2, ADCY5, ADCY9, ADCYAP1R1, ADGRB1, ADGRB2, ADGRF1, ADGRG4, ADGRV1, ADH1B, ADNP2, ADORA1, AEBP1, AFG1L, AGAP2, AGAP3, AGBL3, AGPAT2, AGXT2, AHNAK, AHNAK2, AICDA, AK1, AK7, AK8, AK9, AKAP13, AKR1E2, AKR7A2, AKR7A3, ALDH1A1, ALG10, ALK, ALOX15B, ALOX5, AMBRA1, AMELX, AMER3, AMOT, ANGEL1, ANK2, ANKDD1B, ANKFY1, ANKRD13B, ANKRD13D, ANKRD53, ANKRD55, ANKZF1, ANO1, ANO4, ANO7, ANTXRL, AOC2, AP1B1, AP3B2, AP4M1, APC2, API5, APOB, APOBEC3A_B, APOE, APPL1, AQP4, ARAP1, AREL1, ARFGAP1, ARFGEF3, ARHGAP6, ARHGEF10L, ARHGEF17, ARHGEF4, ARID1A, ARID1B, ARID4B, ARL15, ARMH4, ARSF, ARSK, ARV1, ASB1, ASCC3, ASH1L, ASMTL, ASNSD1, ASPRV1, ASTN1, ASXL2, ASXL3, ASZ1, ATAD2B, ATAD5, ATAT1, ATG7, ATM, ATOSB, ATP10A, ATP10B, ATP11A, ATP13A5, ATP2B2, ATP6AP1, ATP6V1E2, ATP8B3, ATRNL1, ATXN1L, AXIN1, AZU1, B3GALT4, B3GNT6, B4GALT7, BAAT, BAD, BAG1, BAG6, BAIAP3, BAZ1B, BAZ2B, BCAR1, BCKDK, BCL2L12, BCL9L, BHLHA15, BICC1, BICDL1, BICRA, BIRC6, BLM, BLTP1, BMERB1, BMP1, BMP2K, BMPER, BMPR2, BNC1, BORA, BORCS5, BPIFA3, BPIFB4, BPTF, BRAF, BRINP1, BRME1, BRSK2, BRWD1, BRWD3, BSCL2, BSN, BTBD8, BTN2A1, BUB1B, C10orf71, C11orf96, C15orf40, C19orf67, C1orf116, C1orf50, C2CD4D, C2orf76, C3AR1, C6orf141, C7, C9orf43, CABP5, CABYR, CACNA1E, CACNA1G, CACNB4, CAD, CADM2, CAMK2D, CAMSAP2, CAPN14, CAPN8, CARMIL3, CARTPT, CASP8AP2, CASR, CASS4, CATSPERT, CAVIN2, CBLL2, CBY1, CCDC141, CCDC169, CCDC180, CCDC40, CCDC42, CCDC85A, CCN1, CCND1, CCND3, CCNDBP1, CCR9, CCRL2, CCT4, CCT6B, CD101, CD14, CD1E, CD3G, CD59, CD5L, CD86, CD93, CDC42BPG, CDC42EP4, CDC5L, CDCP1, CDCP2, CDH15, CDH20, CDH22, CDHR5, CDK16, CDK8, CDT1, CEACAM16, CEBPZ, CECR2, CELSR1, CELSR2, CELSR3, CEMIP2, CENPF, CEP112, CEP20, CEP295, CEP350, CEP89, CFAP184, CFAP54, CFAP74, CFAP97, CFH, CFTR, CGNL1, CHD1, CHD2, CHD3, CHD8, CHD9, CHM, CHMP4A, CHPF2, CHRDL1, CHRM3, CHRNA4, CHTF8, CIC, CKM, CLCN4, CLCN5, CLDN10, CLDN14, CLEC14A, CLEC17A, CLEC4M, CLGN, CLIP1, CLPTM1L, CLSTN1, CLU, CMC1, CNBD1, CNBD2, CNGB1, CNGB3, CNN1, CNOT12, CNOT3, CNTN3, CNTN5, CNTN6, CNTNAP1, CNTNAP2, CNTNAP4, COBL, COBLL1, COG7, COL13A1, COL21A1, COL26A1, COL28A1, COL2A1, COL3A1, COL4A1, COL4A5, COL5A3, COL6A3, COL7A1, COL8A1, COL9A1, COMMD9, COPS2, COPS8, COQ8A, COX11, CPD, CPE, CPEB4, CPLANE1, CPM, CPN1, CPS1, CPSF1, CPTP, CRACD, CRACR2A, CRIP2, CRNKL1, CRY2, CRYAB, CSF1, CSF1R, CSMD1, CSMD2, CSMD3, CSPG5, CTDSP1, CTNNA2, CTNNA3, CTNND2, CTU1, CUL3, CUL7, CUX2, CXADR, CXCR4, CYLD, CYP2A7, CYP2C9, CYP2E1, CYP2U1, CYP3A43, CYP4A22, CYP4F11, CYSLTR2, DAPK1, DAPK2, DBX1, DCAF1, DCBLD1, DCC, DCK, DCLK1, DCP2, DCUN1D4, DDI1, DDOST, DDX28, DDX31, DDX4, DDX41, DEAF1, DECR1, DENND1C, DENND2A, DENND3, DENND4A, DENND5B, DEPDC1B, DEPDC5, DET1, DGKD, DHRS13, DHTKD1, DHX15, DIO2, DIP2B, DIP2C, DIPK2B, DIS3, DISC1, DLEC1, DLG5, DLGAP2, DLX2, DLX6, DMGDH, DMXL2, DNAH10, DNAH17, DNAH2, DNAH3, DNAH7, DNAI4, DNAJA3, DNAJB4, DNALI1, DNHD1, DNMBP, DOCK1, DOCK2, DOCK4, DOCK7, DOCK9, DOP1B, DPH1, DPH2, DPP10, DPP6, DPYS, DRC3, DRC7, DSCAM, DSG1, DSG3, DSP, DST, DTWD2, DUSP1, DUSP22, DUSP28, DVL1, DYDC2, DYNC1H1, DYNC2H1, ECI2, ECM1, ECPAS, EDC4, EFNA2, EFNA4, EIF2AK1, EIF2AK3, EIF2B5, EIF3D, EIF3L, EIF4A1, EIF4G2, ELAVL2, ELF1, ELN, ELP3, ELP5, EMB, EMC10, EMID1, EML6, ENC1, ENDOD1, ENGASE, ENOPH1, ENPP2, ENTPD4, ENTREP3, EPHA8, EPHB2, EPHB4, EPRS1, ERBB4, ERCC2, ERCC8, ERF, ERICH3, ERICH6B, ERMP1, ESRRG, ETS1, EVC2, EVI5L, EVL, EXOSC10, EXT1, EXT2, EYA1, EYS, F2RL1, F5, FAAP24, FABP12, FADS3, FAM107A, FAM110C, FAM120C, FAM124B, FAM135B, FAM161B, FAM171A1, FAM180B, FAM20C, FAM3D, FAM47A, FAM47C, FANCM, FARSA, FASTK, FASTKD3, FASTKD5, FAT1, FAT2, FAT3, FAT4, FAXDC2, FBN1, FBN2, FBN3, FBP1, FBRS, FBXL18, FBXO10, FBXO38, FBXW11, FBXW5, FER1L6, FGD2, FGF3, FGF8, FGFR3, FHOD3, FKBP10, FKBP4, FLAD1, FLNA, FLNC, FMN2, FMNL1, FNDC3B, FOXL2, FOXN4, FOXRED1, FRAS1, FREM1, FRG1, FRMPD3, FSIP2, FSTL5, FTCD, FUT3, FUT4, FYCO1, FZD5, G6PC1, GAA, GABBR1, GABRA5, GABRB3, GABRD, GABRG3, GABRQ, GALK1, GALNT17, GALNT18, GARIN4, GART, GASK1A, GBA2, GCFC2, GCK, GCNT1, GDF2, GDF5, GDF6, GFPT1, GFRA3, GIGYF1, GINS4, GJB7, GLB1L3, GLT1D1, GLT8D2, GLUD1, GMIP, GMPPA, GNAS, GNE, GOLGA8T, GON4L, GP2, GP6, GPATCH11, GPATCH2L, GPATCH3, GPD2, GPR12, GPR179, GPR180, GPR31, GPR52, GPR6, GPR87, GPRIN2, GRAMD4, GREB1L, GRIA3, GRID1, GRIK5, GRIN2A, GRIN2B, GRIN2C, GRM3, GRM4, GRM5, GRWD1, GSC, GSC2, GSDMC, GSTA2, GSTM5, GTF2IRD1, GUCA2B, H1-4, H2AC17, H3C11, H3C12, HAGHL, HAL, HCK, HCN1, HCN4, HDAC6, HECTD4, HEG1, HELQ, HERC1, HGF, HGS, HHAT, HHEX, HIC1, HIRIP3, HIVEP2, HK2, HMBS, HMCN1, HMCN2, HMGB1, HMGCR, HMOX1, HNF1A, HNF4A, HNRNPA1, HNRNPA2B1, HNRNPDL, HOMER1, HOOK3, HOXA13, HOXA3, HOXB3, HOXC11, HOXD4, HPS4, HPX, HRNR, HS3ST2, HS3ST5, HSD11B1, HSD11B1L, HSD3B7, HSP90B1, HSPA4L, HSPG2, HTR1A, HTR3A, HYDIN, IARS1, IBTK, ICA1, ICAM1, ICAM5, IDS, IFNAR2, IFRD2, IFT172, IFT70A, IGF2BP2, IGFBP1, IGFBPL1, IGLL5, IGSF10, IGSF22, IGSF8, IGSF9, IKZF3, IL16, IL20RA, IL23A, IL24, IL33R, IL36R, IL4R, IL6R, ILDR2, IMPG1, IMPG2, INA, INHBB, INO80E, INPP5E, INSL3, IPO7, IQCF2, IQCN, IQGAP2, IQGAP3, IRF1, IRF2BPL, IRX2, ISM2, ITFG1, ITGA1, ITGA2B, ITGA3, ITGA5, ITGA6, ITGA7, ITGB6, ITPR1, ITPRID2, ITSN1, ITSN2, IYD, IZUMO1, JAG2, JAK1, JAK3, JPH1, JUNB, KALRN, KANK1, KAT6A, KATNA1, KAZN, KBTBD13, KCNA4, KCNF1, KCNG1, KCNH1, KCNH5, KCNIP4, KCNJ9, KCNK3, KCNMB4, KCNT1, KCTD10, KCTD21, KCTD4, KDM3B, KDM4B, KDM5A, KDM5C, KDM6B, KDM8, KDR, KHDC1, KHDC1L, KHK, KIAA0586, KIAA1217, KIAA1549L, KIAA1958, KIDINS220, KIF12, KIF13A, KIF14, KIF18A, KIF19, KIF20B, KIF22, KIF26A, KIF26B, KIF2A, KIFC2, KLHDC4, KLHDC7A, KLHL2, KLHL21, KLHL40, KLK11, KLK12, KLRF2, KMO, KMT2B, KMT2C, KMT5A, KNDC1, KPNA6, KPNA7, KRAS, KRT1, KRT15, KRT2, KRT5, KRT71, KRT80, KRT85, KRTAP5-9, KTN1, KXD1, KY, L3MBTL3, LARP1, LARP1B, LATS1, LCORL, LDHD, LEMD3, LEPR, LGALS9, LGI2, LGR5, LHX1, LHX3, LILRA1, LILRA2, LILRB2, LIMCH1, LIN37, LIPM, LMBR1, LMNTD1, LMO7, LMTK2, LONP1, LOXHD1, LOXL1, LOXL4, LPAR3, LPCAT1, LPIN3, LPL, LRIG1, LRIT1, LRP1, LRP12, LRP1B, LRP5, LRPPRC, LRR1, LRRC14B, LRRC4B, LRRC52, LRRC7, LRRC74A, LRRD1, LRRK1, LRRN4, LRTM3, LRWD1, LTB, LTBP1, LTBP4, LUC7L3, LYPD1, MAD2L1BP, MAEL, MAF, MAFA, MAGEB4, MAGEC3, MAGEE1, MAGEL2, MAGI1, MAMDC4, MAN2B1, MAN2B2, MAP1A, MAP2K3, MAP2K7, MAP7, MAPKBP1, MARCHF4, MARF1, MAST3, MAST4, MBNL1, MC4R, MCM6, MDC1, MDN1, MED20, MED26, MEFV, MEGF9, MEIS2, MEOX1, METTL6, MFHAS1, MFSD11, MFSD2A, MFSD6, MGAM, MGAT3, MICAL2, MINAR2, MINDY2, MITF, MKI67, MLPH, MOB3A, MOB3B, MOGAT2, MOGS, MOXD1, MROH8, MRPL28, MS4A10, MSH3, MT3, MTCL1, MTFR2, MTMR1, MTOR, MTRR, MUC12, MUC16, MUC19, MUC22, MUC5AC, MUC5B, MUCL3, MUSK, MXRA5, MYADM, MYB, MYBPHL, MYC, MYCBP2, MYCL, MYH14, MYH4, MYLK3, MYO18B, MYO1B, MYO1E, MYO9A, MYORG, MYRF, MYT1, MYT1L, MZT2A, N4BP2L2, NAA16, NAA30, NAALADL2, NACA, NACC2, NAGPA, NALCN, NAXE, NBEA, NBR1, NCALD, NCAN, NCAPG, NCKAP1, NCKAP5, NCKAP5L, NDFIP1, NDST4, NDUFAF2, NDUFB2, NEB, NEDD9, NEFH, NEK10, NELL1, NETO1, NEU2, NEURL1, NEUROD6, NF1, NF2, NFATC1, NFE2, NFKB2, NHSL1, NID1, NIM1K, NIPSNAP1, NKAP, NKX1-1, NLGN1, NLRC5, NLRP10, NLRP12, NLRX1, NMUR1, NOA1, NOG, NOTCH1, NOTCH3, NOTCH4, NOX5, NPAS1, NPAT, NPHP3, NPR2, NPSR1, NPY2R, NR1H3, NR2F2, NR3C1, NR6A1, NRAP, NRAS, NRG3, NRP1, NRP2, NT5C1B-RDH14, NUCLEOLIN, NUF2, NUFIP1, NUP133, NUP160, NUP210L, NUP58, NUP98, NUSAP1, NWD1, NXPE2, NYNRIN, OAS3, ODAD2, OGFRL1, OLFM1, OLFML1, OLFML3, OMD, ONECUT3, OPHN1, OPRK1, OR13C9, OR2A2, OR2B2, OR2L13, OR2W3, OR4K2, OR51A4, OR51B4, OR51F1, OR52B6, OR5AN1, OR5H14, OR5M10, OR6C1, OR6Y1, OR7E24, OR8G5, OR8J3, OSBPL3, OSGIN1, OTOF, OTUD6A, OTUD7A, PAAF1, PADI2, PAGE2, PAK1, PALB2, PAM, PANK1, PANX1, PANX2, PARD3B, PARP10, PARP8, PASK, PAX6, PBLD, PC, PCARE, PCBP1, PCDH10, PCDH17, PCDH18, PCDH7, PCDH8, PCDH9, PCDHA1, PCDHA10, PCDHA11, PCDHA13, PCDHA3, PCDHA9, PCDHB1, PCDHB12, PCDHB15, PCDHB7, PCDHGA3, PCDHGB3, PCDHGB4, PCDHGC3, PCDHGC4, PCK2, PCLO, PCNX1, PCNX2, PCSK6, PDE1C, PDE3A, PDE4DIP, PDHA2, PDILT, PDX1, PDXDC1, PDZRN3, PER2, PEX12, PEX26, PGAP4, PGBD3, PGPEP1L, PIERCE1, PIK3C2B, PIK3R5, PIP5KL1, PKD1, PKD1L2, PKDREJ, PKHD1, PKHD1L1, PKP4, PLA2G6, PLA2R1, PLB1, PLCB4, PLCD3, PLCG1, PLCG2, PLEC, PLEKHA2, PLEKHA5, PLEKHA6, PLEKHA7, PLEKHG2, PLEKHG3, PLEKHG5, PLEKHJ1, PLEKHS1, PLIN3, PLIN4, PLK3, PLXDC2, PLXNB1, PMP22, PNISR, PNKP, PNMA8B, PNPT1, POFUT4, POLK, POLR2A, POLR3B, POLR3K, POLRMT, POM121L12, POP1, POTEE, POTEM, POU4F3, PPM1F, PPP1R15B, PPP1R8, PPP1R9B, PPP4R3B, PPP5C, PRAMEF2, PRH1, PRKACA, PRKAG2, PRKD1, PRKD3, PRMT2, PRMT6, PRMT7, PRNP, PROB1, PROX1, PRPF3, PRPF31, PRPF8, PRR12, PRRC2A, PRSS12, PRSS38, PSMC3, PSMD3, PSMD8, PSTPIP2, PTBP1, PTGFRN, PTH, PTPN11, PTPN14, PTPN21, PTPRE, PTPRG, PTPRN, PTPRQ, PTPRS, PTPRU, PTPRZ1, PUF60, PXDC1, PYGO1, R3HCC1L, RAB11FIP2, RAB11FIP4, RAB37, RAB9A, RAD51, RAD54L2, RAI1, RALGAPA2, RALGAPB, RAPGEF1, RAPH1, RARS2, RASAL2, RASGRF1, RASL10B, RBL1, RBM34, RBMXL2, RBMXL3, RBP3, RCAN1, RCC1, RCN2, REPS1, RETSAT, REV3L, RFNG, RFX3, RFX4, RGL3, RGPD3, RGS7, RGSL1, RHEX, RHOB, RHOBTB1, RIMBP2, RIMS1, RIN3, RIPK4, RNASEH2A, RNF103, RNF103-CHMP3, RNF112, RNF128, RNF130, RNF168, RNF169, RNF175, RNF180, RNF213, RNF38, ROBO1, RP1, RP1L1, RPAP1, RPGRIP1, RPL27, RPL5, RPS6KC1, RPTOR, RRBP1, RREB1, RRP12, RRP7A, RRP8, RSBN1L, RSF1, RSU1, RTCB, RTN4, RUBCN, RUNDC1, RUNX1, RUNX3, RUSC1, RUSF1, RWDD2B, RYR1, RYR2, RYR3, S100G, S1PR1, S1PR3, SACK1A, SACK1B, SACK1H, SACS, SAG, SALL1, SALL3, SAMHD1, SATL1, SBK3, SBSN, SCAF11, SCAF8, SCAPER, SCEL, SCHIP1, SCML4, SCN1A, SCN7A, SCRN1, SDK1, SDR39U1, SEC14L5, SEC23A, SEC63, SELENOO, SELP, SEMA5A, SEMA6C, SEMA6D, SENP1, SENP3, SEPTIN4, SERP1, SERPINB3, SETD2, SFRP4, SGSM1, SH3BP4, SH3RF2, SH3RF3, SH3TC2, SHCBP1L, SHISA6, SHISA8, SHROOM3, SI, SIDT2, SIGLEC7, SIK3, SIL1, SIM2, SIPA1L2, SIRT4, SIX4, SIX6, SLC12A5, SLC15A3, SLC16A2, SLC16A8, SLC18A2, SLC22A8, SLC24A3, SLC25A38, SLC25A41, SLC26A5, SLC27A2, SLC27A6, SLC2A1, SLC2A10, SLC2A6, SLC30A10, SLC30A5, SLC36A1, SLC38A12, SLC38A8, SLC40A1, SLC44A1, SLC44A3, SLC45A1, SLC4A11, SLC4A4, SLC4A5, SLC52A3, SLC5A11, SLC6A13, SLC6A19, SLC7A2, SLCO4C1, SLCO5A1, SLCO6A1, SLITRK6, SMARCA5, SMARCC1, SMCHD1, SMIM1, SMIM35, SMO, SMOC2, SMPD1, SMTNL1, SNAPC4, SNED1, SNTB1, SNTB2, SNX19, SNX25, SNX29, SNX9, SOBP, SORBS1, SOWAHB, SOX1, SOX18, SP1, SP110, SP140, SP5, SPAG17, SPATA21, SPATA31E1, SPATA31H1, SPATA32, SPATA6, SPEF2, SPEG, SPEN, SPG11, SPINK5, SPNS1, SPRED2, SPRED3, SPRYD4, SPTAN1, SPTBN4, SPTBN5, SPTLC1, SPTLC3, SRBD1, SRCAP, SRP19, SRPK3, SRSF4, SRSF5, SSC4D, SSC5D, SSX2IP, ST3GAL4, ST8SIA6, STARD5, STARD8, STARD9, STOML1, STPG2, SULT1C2, SULT1C3, SULT2A1, SULT4A1, SULT6B1, SV2A, SVEP1, SYBU, SYCE1, SYNE4, SYNJ2, SYNPO, SYNRG, SYT16, SYTL2, TACC1, TAFA5, TANC1, TAS2R3, TAS2R41, TBC1D2, TBC1D24, TBC1D25, TBC1D31, TBC1D4, TBC1D8B, TBC1D9B, TBP, TBX18, TBX3, TCAP, TCFL5, TCN1, TCOF1, TCP1, TDRD15, TDRD6, TECPR2, TENM1, TENM4, TENT5C, TEPSIN, TERT, TET3, TEX13A, TEX15, TEX38, TFAP2C, TFCP2, TFR2, TGM6, THBS2, TIAL1, TIAM2, TIGD7, TIMD4, TIMP2, TINAG, TINAGL1, TJP3, TKTL1, TLK2, TLL2, TLN1, TLR4, TLR5, TM2D1, TM9SF4, TMC1, TMCO2, TMCO6, TMEM102, TMEM108, TMEM11, TMEM121B, TMEM132A, TMEM132B, TMEM132C, TMEM132D, TMEM151A, TMEM151B, TMEM244, TMEM260, TMEM44, TMEM63B, TMEM72, TMEM87B, TMTC1, TMTC3, TNFRSF11A, TNK2, TNPO1, TNRC6C, TOGARAM1, TOMM40, TOP2B, TP53, TPI1, TPO, TPP2, TPRN, TPSAB1, TRA2B, TRABD2B, TRAF3, TRAM2, TRAP1, TRAPPC9, TRDN, TREML1, TRIM11, TRIM16, TRIM22, TRIM26, TRIM27, TRIM49, TRIM51, TRIM56, TRIM58, TRIM67, TRIM9, TRIO, TRIP11, TRIP13, TRMT44, TRPM2, TRPM3, TRPM6, TRPV2, TRRAP, TSFM, TSPAN33, TSPYL1, TTC12, TTC14, TTC16, TTC23L, TTC27, TTC39C, TTN, TUB, TUBA3D, TUBA3E, TUBB2B, TUBGCP6, TUT1, TUT4, TXNDC15, TXNDC16, TXNDC2, UAP1, UBALD1, UBE2J1, UBR4, UCKL1, UGGT1, UMODL1, UNC13A, UNC13B, UNC13C, UNC80, UNCX, URB1, USH2A, USP17L1, USP26, USP34, USP35, USP37, USP43, USP49, USP6NL, UTP6, VCAM1, VCP, VEGFD, VGLL3, VIL1, VPS16, VSIG10, VSIG10L, VSIG2, VSTM1, VTI1B, VWA7, WARS1, WDFY3, WDR17, WDR5B, WDR62, WDR81, WDR83, WDR87, WDR88, WDR89, WDR93, WDR97, WFDC12, WFIKKN2, WIPI1, WNK2, WNK4, WNT11, WNT2, WSCD1, WSCD2, WWC2, XBP1, XDH, XKR6, XPO7, XRCC5, ZAP70, ZBED5, ZBTB3, ZBTB39, ZBTB41, ZBTB46, ZBTB8A, ZC3H3, ZCCHC3, ZCWPW1, ZDBF2, ZDHHC14, ZDHHC16, ZEB2, ZFAND3, ZFAND5, ZFHX3, ZFHX4, ZFP28, ZFP30, ZFP36, ZFP41, ZFPM2, ZFR2, ZFYVE16, ZFYVE28, ZIC1, ZIC4, ZIM3, ZMAT3, ZMIZ2, ZMYM2, ZNF10, ZNF106, ZNF165, ZNF169, ZNF226, ZNF250, ZNF254, ZNF256, ZNF263, ZNF282, ZNF292, ZNF324, ZNF333, ZNF335, ZNF343, ZNF35, ZNF385D, ZNF398, ZNF407, ZNF414, ZNF423, ZNF429, ZNF436, ZNF44, ZNF462, ZNF469, ZNF484, ZNF512B, ZNF518B, ZNF521, ZNF526, ZNF534, ZNF541, ZNF554, ZNF578, ZNF582, ZNF589, ZNF592, ZNF599, ZNF600, ZNF619, ZNF622, ZNF629, ZNF630, ZNF638, ZNF652, ZNF681, ZNF699, ZNF7, ZNF704, ZNF711, ZNF724, ZNF729, ZNF749, ZNF775, ZNF778, ZNF780B, ZNF782, ZNF785, ZNF835, ZNF836, ZNF862, ZNF91, ZNFX1, ZNRF3, ZXDB, ZXDC, ZZZ3
Column: BLOODA_ADV-2022-007457-mmc2.xlsx-clean-gene
Caption: Supplemental File 1

Paper: PMC9984963
